Source: Rummagene, which extracts columns of genes from supplementary tables. Genes are given as human symbols even where the study used another organism, and not in the table's order.

Genes (23): ADAM12 ADAMTS12 AEBP1 CDH11 COL1A1 COL1A2 COL3A1 COL5A1 COL6A1 DCHS1 FAP FN1 GAPDH LAMA4 MAGEL2 MMP2 NID2 OLFML2B OLFML3 PDGFRB POSTN SPARC TIMP2
Column: pone.0154645.s005.xlsx-qPCR_results-Target_Name
Caption: verified that the collagen genes were expressed at high levels specifically in the fibroblasts (**S1 Table**)  Quantitative PCR expression for genes among top hits of collagen-based nearest neighbor analysis using fibroblasts isolated from OSCC specimens (RF), their adjacent epithelium (AE), CAL27 and HSC-3 cells.Fibroblast to cancer expression for each gene was calculated by averaging RF and AE, and CAL27 and HSC-3 values, respectively, normalizing the former value to 1. Genes are sorted in decreasing order of Fibroblast to cancer expression, with GAPDH used as an internal control. NA: Undetected.(XLSX)  Click here for additional data file

Paper: PMC4851360
